Paper: PMC4452730
Gene lists read by software from the paper's tables and supplementary files (Rummagene). Names were converted to human gene symbols, whatever the organism studied; row order is not kept.

Column: pone.0126874.pdf-1-Formula_code
Genes (6): ATP5PF, F2, F3, F5, F7, F8
